Gene lists read by software from the paper's tables and supplementary files (Rummagene). Names were converted to human gene symbols, whatever the organism studied; row order is not kept.

Genes (48): ACTL6B ADRA2C ADRB3 AJAP1 ATP8A2 BHMT CRMP1 CUX2 DPYS EDN3 EPB41L3 EPO FBXO39 FGF4 GPR26 GRIK3 GRM6 GSX1 HOXA13 HOXA2 HOXA9 HOXB4 HOXD12 IGSF21 KCNC1 LHX1 NEUROG1 NID2 NKX6-2 NPR2 NPTX2 POU3F3 PRAC1 PTGDR SALL3 SOX17 SST SSTR4 TLX3 TM6SF1 TRH TRIM58 TUBB6 UNC80 WNK2 ZNF135 ZNF540 ZNF577
Column: ol-22-03-12946.nxml--Gene_Symbol
Caption: were significantly hypermethylated in the 3 lung cancer datasets were found (Fig. 1A and **Table I**)  Basic information of 55 differential methylation probesACTL6BADRA2CADRB3AJAP1ATP8A2BHMTC2orf21CRMP1CUTL2DPYSEDN3EPB41L3EPOFBXO39FGF4GPR26GRIK3GRM6GSH1HOXA13HOXA2HOXA9HOXB4HOXD12IGF2ASIGSF21KCNC1LHX1NEUROG1NID2NKX6-2NPR2NPTX2POU3F3PRACPTGDRSALL3SOX17SSTSSTR4TLX3TM6SF1TRHTRIM58TUBB6WNK2ZNF135ZNF540ZNF577

Paper: PMC8335731
